Paper: PMC4772287
Gene lists read by software from the paper's tables and supplementary files (Rummagene). Names were converted to human gene symbols, whatever the organism studied; row order is not kept.

Column: 12920_2016_170_MOESM1_ESM.docx-0-Transcription_factor
Genes (18): BHLHE40 CREB1 ESR2 GLI2 IRF1 LEF1 ONECUT2 PAX2 PAX3 PAX6 PDX1 POU3F2 SOX10 SOX2 SOX5 SOX9 TCF4 ZEB1
